Paper: PMC9664473
Source: Rummagene, which extracts columns of genes from supplementary tables. Genes are given as human symbols even where the study used another organism, and not in the table's order.

Column: main.nxml--Gene
Caption: national consensus is to use a panel of at least ten genes listed in **Table 1**  The genes included in the screening panel for hereditary OC in Danish womenBRCA1BRCA2BRIP1EPCAMMLH1MSH2MSH6PMS2RAD51CRAD51D
Genes (10): MSH6, PMS2, BRCA2, MLH1, BRIP1, BRCA1, RAD51D, MSH2, EPCAM, RAD51C
